Paper: PMC3753637
Source: Rummagene, which extracts columns of genes from supplementary tables. Genes are given as human symbols even where the study used another organism, and not in the table's order.

Column: gkt512.nxml--Gene_symbol
Caption: nuclear fraction only, 34 in the cytoplasmic fraction only and 22 in both fractions (**Table 1**)  Summary of analyses of proteins that co-IP with the L1MGC4308COPR5HSPC117CYCT1TCP-1-βTCP1 ΔTCP-1-ζ-2TCP-1-θDBPAp82RH-II/GuAPRPF28BAT1, URH49p68DDX9, RHAHURC9orf10HIS1H1BH1.2, H1CH1.4, H1EABBP1HNRNP C1/C2SAF-AIMP1, ZBP1IMP2NF45NFAR, NF90CROPBCDIN3KIAA1631NOL5AB23HNRNPE2HNRNPIHNRNPCL2HNRNPGRG7MT1PAIRBP1, CGI-55PRPF10SAP130U2SURPASF, SF2, SF2p33SFRS6, SRP55FUSIP1, SRp38La, LARP3hnRNPQMAP3K7IP1SFRS10Ro60, SSAKU80YB1, NSEP1
Genes (95): IVNS1ABP SF3B1 STAU2 HNRNPU HNRNPR DARS1 HEXIM1 CCT6B HNRNPK SSB LUC7L3 EIF4B YBX1 H1-2 PCBP2 CAT SRSF1 DDX23 TSLIG3A CDC5L TRA2B STAU1 SRSF10 ILF3 HNRNPH3 HNRNPAB XRCC5 CCT4 PPAN NUSAP1 IGF2BP1 SYNCRIP DDX21 HNRNPA2B1 SNX8 CCT2 FBL CCT8 RO60 NAT10 CCNT1 PABPC1 RBMX ELAVL1 DDX5 SPIN1 PURA NUCLEOLIN MATR3 ILF2 PDIA3 SNRNP70 PPM1B COPRS SART1 FAM120A STK38 SRSF6 HNRNPC KPNA2 DKC1 PRPF4 U2SURP DHX9 DDX39A MOV10 SERBP1 MEPCE RALY HNRNPL PRPF31 H1-5 H1-10 RIOK1 YBX3 SRP14 IGF2BP2 LARP1 CMSS1 RNMT KRI1 SF3B3 TOP1 SNRPD3 PRPF19 PTBP1 NOP56 TAB1 HNRNPA1 RTCB DDX17 H1-4 NPM1 PABPC4 TRA2A

Column: gkt512.nxml--Alternate_symbol
Genes (28): ILF2 HNRNPU PCBP2 RTCB TRA2B U2SURP SAP130 NOP56 AKAP4 DDX21 XRCC5 PTBP1 SF3B1 RBMX RNMT MEPCE HNRNPCL2 TAB1 NPM1 DDX23 H1-5 COPRS YBX3 ELAVL1 LUC7L3 FAM120A HNRNPAB CCNT1
